Paper: PMC11675498
Gene lists read by software from the paper's tables and supplementary files (Rummagene). Names were converted to human gene symbols, whatever the organism studied; row order is not kept.

Column: ijms-25-13232.nxml-Table_3-Unnamed_0
Genes (15): IL7, ATP8A2, HGF, VEGFA, IL10, MIF, CCL5, IL15, CXCL10, HMGB1, LIF, IL6, NGF, KITLG, IL2
